Source: Rummagene, which extracts columns of genes from supplementary tables. Genes are given as human symbols even where the study used another organism, and not in the table's order.

Genes (22): GH1, RARA, TNFRSF1A, MMP7, UGT2B17, PPARA, PLAT, PGR, VDR, ALPG, CBR1, CD86, HMOX1, FLT1, CASP8, AR, PLAU, TFF1, KRT1, NFE2L2, PRL, CHEK1
Column: mmc1.xlsx-Sheet1-Gene_List; mmc1.xlsx-Sheet1-Distinct_Genes; mmc1.xlsx-Sheet2-Gene_List
Caption: Supplementary material

Paper: PMC10275734
